Paper: PMC9968345 (part 1 of 3)
Source: Rummagene, which extracts columns of genes from supplementary tables. Genes are given as human symbols even where the study used another organism, and not in the table's order.

Column: 41467_2023_36790_MOESM3_ESM.xlsx-SupplementaryTable-S1-V2
Caption: cells, such as lymphocytes, macrophages, microglial cells, dendritic cells, neurons, and others (Supplementary Data **1)**  Supplementary Data 1
Genes (12): OLIG2, NAIP, DCN, CPA3, CD68, CLDN5, HLA-B, CAMKV, GALC, HLA-DOB, AMOTL2, LCP2

Column: 41467_2023_36790_MOESM3_ESM.xlsx-SupplementaryTable-S1-V3
Caption: cells, such as lymphocytes, macrophages, microglial cells, dendritic cells, neurons, and others (Supplementary Data **1)**  Supplementary Data 1
Genes (12): GPR17, NKX2-2, LSP1, EPHA3, DPT, HLA-DQA1, TIE1, CD163, PAPPA, PTPRC, CX3CR1, CMA1

Column: 41467_2023_36790_MOESM3_ESM.xlsx-SupplementaryTable-S1-V4
Caption: cells, such as lymphocytes, macrophages, microglial cells, dendritic cells, neurons, and others (Supplementary Data **1)**  Supplementary Data 1
Genes (12): SOX10, SH2D1A, SFRP4, P2RY12, ISLR, MYRF, MS4A4A, NEUROD6, VWF, MS4A1, FYB1, CTSG

Column: 41467_2023_36790_MOESM3_ESM.xlsx-SupplementaryTable-S1-V5
Caption: cells, such as lymphocytes, macrophages, microglial cells, dendritic cells, neurons, and others (Supplementary Data **1)**  Supplementary Data 1
Genes (12): THBS2, SLC24A2, PLEK, KDR, SIGLEC6, CCR1, SVEP1, CD3E, AACS, CNP, CYBB, CD79B

Column: 41467_2023_36790_MOESM3_ESM.xlsx-SupplementaryTable-S1-V6
Caption: cells, such as lymphocytes, macrophages, microglial cells, dendritic cells, neurons, and others (Supplementary Data **1)**  Supplementary Data 1
Genes (12): NELL1, MS4A2, HES5, HCK, AARD, BLK, LCK, FCER1G, ROBO4, LY86, FGD2, FGF7

Column: 41467_2023_36790_MOESM3_ESM.xlsx-SupplementaryTable-S1-V7
Caption: cells, such as lymphocytes, macrophages, microglial cells, dendritic cells, neurons, and others (Supplementary Data **1)**  Supplementary Data 1
Genes (12): GAP43, ELN, EMCN, CLEC5A, ABCA6, IL1RAP, IL10RA, CD48, GNG7, HDC, FCGR2A, CXCL14

Column: 41467_2023_36790_MOESM3_ESM.xlsx-SupplementaryTable-S1-V8
Caption: cells, such as lymphocytes, macrophages, microglial cells, dendritic cells, neurons, and others (Supplementary Data **1)**  Supplementary Data 1
Genes (12): MS4A6A, MYCT1, PRG2, SOX11, SPIB, ACAP1, NKX2-2, DOCK8, ABCA8, FOXF1, TCF21, LILRB1

Column: 41467_2023_36790_MOESM3_ESM.xlsx-SupplementaryTable-S1-V9
Caption: cells, such as lymphocytes, macrophages, microglial cells, dendritic cells, neurons, and others (Supplementary Data **1)**  Supplementary Data 1
Genes (12): TCL1A, COL10A1, ABCB4, SLC18A2, ELAVL4, GIMAP7, NCKAP1L, TREM2, HYAL2, ASPN, MBP, HK3

Column: 41467_2023_36790_MOESM3_ESM.xlsx-SupplementaryTable-S1-V10
Caption: cells, such as lymphocytes, macrophages, microglial cells, dendritic cells, neurons, and others (Supplementary Data **1)**  Supplementary Data 1
Genes (12): FCRLA, MSR1, LAIR1, COL14A1, ABHD4, ACTG2, TAL1, TEK, BEX1, CLDN11, FOLR2, SEPTIN1

Column: 41467_2023_36790_MOESM3_ESM.xlsx-SupplementaryTable-S1-V11
Caption: cells, such as lymphocytes, macrophages, microglial cells, dendritic cells, neurons, and others (Supplementary Data **1)**  Supplementary Data 1
Genes (11): IGSF6, TPSAB1, ABLIM2, ACVRL1, ADAM28, CD69, RTN1, PRDX4, APBB1IP, HVCN1, NCF2

Column: 41467_2023_36790_MOESM3_ESM.xlsx-SupplementaryTable-S1-V12
Caption: cells, such as lymphocytes, macrophages, microglial cells, dendritic cells, neurons, and others (Supplementary Data **1)**  Supplementary Data 1
Genes (11): CHIT1, SH2D1A, FLT4, SIGLEC8, CYBB, MOG, C1QC, ABTB2, SNAP25, S1PR2, NCF1

Column: 41467_2023_36790_MOESM3_ESM.xlsx-SupplementaryTable-S1-V13
Caption: cells, such as lymphocytes, macrophages, microglial cells, dendritic cells, neurons, and others (Supplementary Data **1)**  Supplementary Data 1
Genes (11): SYT1, BANK1, DNASE2B, CDC42SE2, HPGDS, P2RY13, SULF1, C7, PTPRC, MMRN2, SOX10

Column: 41467_2023_36790_MOESM3_ESM.xlsx-SupplementaryTable-S1-V14
Caption: cells, such as lymphocytes, macrophages, microglial cells, dendritic cells, neurons, and others (Supplementary Data **1)**  Supplementary Data 1
Genes (11): ELAVL3, ANGPT2, MSR1, CD79A, ERMN, CD96, C1QA, AMHR2, FDX1, IL7R, COL6A3

Column: 41467_2023_36790_MOESM3_ESM.xlsx-SupplementaryTable-S1-V15
Caption: cells, such as lymphocytes, macrophages, microglial cells, dendritic cells, neurons, and others (Supplementary Data **1)**  Supplementary Data 1
Genes (12): ARHGEF15, C3AR1, CD68, CD19, MAG, ACAN, TSTD1, LAX1, STMN2, SLAMF8, LAPTM5, MMP2

Column: 41467_2023_36790_MOESM3_ESM.xlsx-SupplementaryTable-S1-V16
Caption: cells, such as lymphocytes, macrophages, microglial cells, dendritic cells, neurons, and others (Supplementary Data **1)**  Supplementary Data 1
Genes (12): FAP, VSIG4, C1QB, STMN4, CD93, GIMAP4, VPREB3, CD53, NDST2, MOBP, VIM, ACAP3

Column: 41467_2023_36790_MOESM3_ESM.xlsx-SupplementaryTable-S1-V17
Caption: cells, such as lymphocytes, macrophages, microglial cells, dendritic cells, neurons, and others (Supplementary Data **1)**  Supplementary Data 1
Genes (12): ERG, CCR1, COL1A1, PTGIS, EVI2B, IRF8, ACOT4, OPALIN, CD84, RIPOR2, MAPK10, RGS13

Column: 41467_2023_36790_MOESM3_ESM.xlsx-SupplementaryTable-S1-V18
Caption: cells, such as lymphocytes, macrophages, microglial cells, dendritic cells, neurons, and others (Supplementary Data **1)**  Supplementary Data 1
Genes (12): CD37, GJA4, PODXL2, SLA, ICAM3, APC, SCARA3, GPR34, ACOT7, ACBD3, ITGBL1, HAMP

Column: 41467_2023_36790_MOESM3_ESM.xlsx-SupplementaryTable-S1-V19
Caption: cells, such as lymphocytes, macrophages, microglial cells, dendritic cells, neurons, and others (Supplementary Data **1)**  Supplementary Data 1
Genes (12): SEPTIN6, SERPINF1, ACSL1, PNOC, LILRB4, ANXA1, ITGB2, KANK3, RTN4, VAMP2, CSF1R, BGN

Column: 41467_2023_36790_MOESM3_ESM.xlsx-SupplementaryTable-S1-V20
Caption: cells, such as lymphocytes, macrophages, microglial cells, dendritic cells, neurons, and others (Supplementary Data **1)**  Supplementary Data 1
Genes (12): GIMAP4, ACSL3, SIGLEC9, PCDH12, ANXA11, CD36, FBLN1, SNX2, IFITM1, MYT1L, CXCL12, GJC2

Column: 41467_2023_36790_MOESM3_ESM.xlsx-SupplementaryTable-S1-V21
Caption: cells, such as lymphocytes, macrophages, microglial cells, dendritic cells, neurons, and others (Supplementary Data **1)**  Supplementary Data 1
Genes (12): SOX18, IL2RG, CD72, TUBB2B, LGMN, THBS2, GJB1, ACSS2, ATXN10, C1QA, MYO1F, ECM2

Column: 41467_2023_36790_MOESM3_ESM.xlsx-SupplementaryTable-S1-V22
Caption: cells, such as lymphocytes, macrophages, microglial cells, dendritic cells, neurons, and others (Supplementary Data **1)**  Supplementary Data 1
Genes (12): SPOCK1, FCGR2A, CTSC, HCLS1, TJP1, ACY3, POU2F2, GJC3, CD7, ATXN2L, DCN, CD84

Column: 41467_2023_36790_MOESM3_ESM.xlsx-SupplementaryTable-S1-V23
Caption: cells, such as lymphocytes, macrophages, microglial cells, dendritic cells, neurons, and others (Supplementary Data **1)**  Supplementary Data 1
Genes (11): CORO1A, FPR3, PMP22, MS4A4A, DCX, SELE, ADAM11, MAF, MNDA, BAIAP2, SYPL1

Column: 41467_2023_36790_MOESM3_ESM.xlsx-SupplementaryTable-S1-V24
Caption: cells, such as lymphocytes, macrophages, microglial cells, dendritic cells, neurons, and others (Supplementary Data **1)**  Supplementary Data 1
Genes (12): NOTCH4, MPZL1, CXCR4, UCHL1, C1R, CD83, IL2RG, LY86, CCN4, ADAM12, BMPR1A, HS3ST2

Column: 41467_2023_36790_MOESM3_ESM.xlsx-SupplementaryTable-S1-V25
Caption: cells, such as lymphocytes, macrophages, microglial cells, dendritic cells, neurons, and others (Supplementary Data **1)**  Supplementary Data 1
Genes (11): BTBD7, INA, HLA-DPB1, ADAM19, IFNGR1, CD48, MARCO, LUM, HLA-A, COL1A2, GPR4

Column: 41467_2023_36790_MOESM3_ESM.xlsx-SupplementaryTable-S1-V26
Caption: cells, such as lymphocytes, macrophages, microglial cells, dendritic cells, neurons, and others (Supplementary Data **1)**  Supplementary Data 1
Genes (11): BTK, CTSB, CRYBB1, ADAM23, FBLN5, AOAH, MS4A6A, TNFRSF17, GNG3, HLA-C, CD9

Column: 41467_2023_36790_MOESM3_ESM.xlsx-SupplementaryTable-S1-V27
Caption: cells, such as lymphocytes, macrophages, microglial cells, dendritic cells, neurons, and others (Supplementary Data **1)**  Supplementary Data 1
Genes (12): FBN1, FTL, GAL3ST1, CREG1, CAV1, C3AR1, FCRL2, ATP2B2, EDNRA, ADAM9, GMFG, CCL5

Column: 41467_2023_36790_MOESM3_ESM.xlsx-SupplementaryTable-S1-V28
Caption: cells, such as lymphocytes, macrophages, microglial cells, dendritic cells, neurons, and others (Supplementary Data **1)**  Supplementary Data 1
Genes (12): CD22, RAC2, TSPO, VCAM1, MYO1D, ADAMTS2, ENTPD1, MPIG6B, CLEC3B, NNAT, FLT1, LTB

Column: 41467_2023_36790_MOESM3_ESM.xlsx-SupplementaryTable-S1-V29
Caption: cells, such as lymphocytes, macrophages, microglial cells, dendritic cells, neurons, and others (Supplementary Data **1)**  Supplementary Data 1
Genes (12): TUBA1A, CD22, TSC22D3, GMFG, PAX5, PLXDC2, AACS, CD34, TYROBP, ADAMTS4, ADGRA2, CYBRD1

Column: 41467_2023_36790_MOESM3_ESM.xlsx-SupplementaryTable-S1-V30
Caption: cells, such as lymphocytes, macrophages, microglial cells, dendritic cells, neurons, and others (Supplementary Data **1)**  Supplementary Data 1
Genes (12): SCUBE2, PLVAP, GIMAP6, RGMB, LSP1, TNFRSF13B, OLFML3, ABHD4, SELPLG, CPSF1, VAMP8, ADAMTSL3

Column: 41467_2023_36790_MOESM3_ESM.xlsx-SupplementaryTable-S1-V31
Caption: cells, such as lymphocytes, macrophages, microglial cells, dendritic cells, neurons, and others (Supplementary Data **1)**  Supplementary Data 1
Genes (12): CCL1, ALOX5AP, STAP1, SYT5, STK17B, ADAMTSL4, CTR9, AIF1, ARHGAP29, GZMK, ACOT7, IL32

Column: 41467_2023_36790_MOESM3_ESM.xlsx-SupplementaryTable-S1-V32
Caption: cells, such as lymphocytes, macrophages, microglial cells, dendritic cells, neurons, and others (Supplementary Data **1)**  Supplementary Data 1
Genes (12): PTPRCAP, CXCR5, DCLRE1B, ACSS2, GNG11, RCN3, ADAP1, LST1, CCL7, MAPT, HEPH, BCL2A1

Column: 41467_2023_36790_MOESM3_ESM.xlsx-SupplementaryTable-S1-V33
Caption: cells, such as lymphocytes, macrophages, microglial cells, dendritic cells, neurons, and others (Supplementary Data **1)**  Supplementary Data 1
Genes (12): ADCY3, CYTIP, GPR65, DPP6, DIAPH1, ACY3, SLC11A1, LUM, RASIP1, SLCO2B1, COL1A2, CCR6

Column: 41467_2023_36790_MOESM3_ESM.xlsx-SupplementaryTable-S1-V34
Caption: cells, such as lymphocytes, macrophages, microglial cells, dendritic cells, neurons, and others (Supplementary Data **1)**  Supplementary Data 1
Genes (12): LIMD2, FAIM2, MMRN1, ITGAX, FBXO11, ADI1, LILRB2, CD180, ADAM19, PTGER3, FCGR1A, CUX2

Column: 41467_2023_36790_MOESM3_ESM.xlsx-SupplementaryTable-S1-V35
Caption: cells, such as lymphocytes, macrophages, microglial cells, dendritic cells, neurons, and others (Supplementary Data **1)**  Supplementary Data 1
Genes (12): HRH4, TNFAIP3, ADAMTS2, SPP1, ADORA1, RAMP2, WIPF1, MAP1B, MBD4, RUNX1T1, FTL, AIF1

Column: 41467_2023_36790_MOESM3_ESM.xlsx-SupplementaryTable-S1-V36
Caption: cells, such as lymphocytes, macrophages, microglial cells, dendritic cells, neurons, and others (Supplementary Data **1)**  Supplementary Data 1
Genes (12): ESAM, IL5, MOXD1, EEF1A2, ADRA1D, CDH5, TSPAN13, CD37, PLAC8, C3, C1QB, ADAMTSL4

Column: 41467_2023_36790_MOESM3_ESM.xlsx-SupplementaryTable-S1-V37
Caption: cells, such as lymphocytes, macrophages, microglial cells, dendritic cells, neurons, and others (Supplementary Data **1)**  Supplementary Data 1
Genes (12): IGFBP7, ADSS1, CD44, PLAUR, PIK3R5, IL5RA, GSTM5, OLFM1, ADAP1, BIN2, SP140, ITGAX

Column: 41467_2023_36790_MOESM3_ESM.xlsx-SupplementaryTable-S1-V38
Caption: cells, such as lymphocytes, macrophages, microglial cells, dendritic cells, neurons, and others (Supplementary Data **1)**  Supplementary Data 1
Genes (12): ADI1, CSF1R, COL6A1, ITGA2B, CAV2, CD3D, RAMP3, FCER1G, CYTH4, TUBB2A, PRKCB, AEBP1

Column: 41467_2023_36790_MOESM3_ESM.xlsx-SupplementaryTable-S1-V39
Caption: cells, such as lymphocytes, macrophages, microglial cells, dendritic cells, neurons, and others (Supplementary Data **1)**  Supplementary Data 1
Genes (12): RHOC, PTPRC, IFI30, DUSP2, ADRA1D, LDB2, PIKFYVE, IKZF1, SNAP91, KRT1, AFAP1L2, PCOLCE

Column: 41467_2023_36790_MOESM3_ESM.xlsx-SupplementaryTable-S1-V40
Caption: cells, such as lymphocytes, macrophages, microglial cells, dendritic cells, neurons, and others (Supplementary Data **1)**  Supplementary Data 1
Genes (12): ADSS1, LY86, CD86, VIP, COL6A2, TYROBP, ECE1, COX7A1, QRSL1, AGTR1, LRIG2, CLEC2B

Column: 41467_2023_36790_MOESM3_ESM.xlsx-SupplementaryTable-S1-V41
Caption: cells, such as lymphocytes, macrophages, microglial cells, dendritic cells, neurons, and others (Supplementary Data **1)**  Supplementary Data 1
Genes (10): CD14, EDIL3, GPSM3, FGL2, PDGFRA, BAIAP3, NTRK1, ATP1A3, CLEC1A, CYBA

Column: 41467_2023_36790_MOESM3_ESM.xlsx-SupplementaryTable-S1-V42
Caption: cells, such as lymphocytes, macrophages, microglial cells, dendritic cells, neurons, and others (Supplementary Data **1)**  Supplementary Data 1
Genes (10): SIGLEC10, CRABP1, COL3A1, ETS1, OSBP, DDR2, CETP, CD52, FCGR3A, FLI1

Column: 41467_2023_36790_MOESM3_ESM.xlsx-SupplementaryTable-S1-V43
Caption: cells, such as lymphocytes, macrophages, microglial cells, dendritic cells, neurons, and others (Supplementary Data **1)**  Supplementary Data 1
Genes (12): ALDH3B2, CSF1, PRKCH, KIF5A, IRF8, TREM2, ALAD, FCGR3A, FCGR2B, CD53, P2RX1, GIMAP4

Column: 41467_2023_36790_MOESM3_ESM.xlsx-SupplementaryTable-S1-V44
Caption: cells, such as lymphocytes, macrophages, microglial cells, dendritic cells, neurons, and others (Supplementary Data **1)**  Supplementary Data 1
Genes (12): C3AR1, CXCL12, PABPC4, PLPPR4, IKZF1, ALAS2, BMX, ANLN, ARHGAP15, COL19A1, MLLT11, ZAP70

Column: 41467_2023_36790_MOESM3_ESM.xlsx-SupplementaryTable-S1-V45
Caption: cells, such as lymphocytes, macrophages, microglial cells, dendritic cells, neurons, and others (Supplementary Data **1)**  Supplementary Data 1
Genes (12): SH2B3, COL15A1, NFE2L2, PRCP, ALDH18A1, CYBB, TYMP, IL16, FCER2, REM1, APBB1, JAKMIP1

Column: 41467_2023_36790_MOESM3_ESM.xlsx-SupplementaryTable-S1-V46
Caption: cells, such as lymphocytes, macrophages, microglial cells, dendritic cells, neurons, and others (Supplementary Data **1)**  Supplementary Data 1
Genes (12): CD53, RENBP, GGA2, AOC3, ALDH1A2, LOX, SCARF1, TNFRSF1B, TAGLN3, IL7R, APLP1, CD74

Column: 41467_2023_36790_MOESM3_ESM.xlsx-SupplementaryTable-S1-V47
Caption: cells, such as lymphocytes, macrophages, microglial cells, dendritic cells, neurons, and others (Supplementary Data **1)**  Supplementary Data 1
Genes (12): ITIH3, THY1, NDRG4, APOD, MAP3K9, SLCO2A1, ALDH1L2, RGS11, SATB1, DOCK2, HLA-DRA, BLNK

Column: 41467_2023_36790_MOESM3_ESM.xlsx-SupplementaryTable-S1-V48
Caption: cells, such as lymphocytes, macrophages, microglial cells, dendritic cells, neurons, and others (Supplementary Data **1)**  Supplementary Data 1
Genes (12): CXCL14, LY86, ALDH3B2, ARHGEF1, FMO1, MGAT5, LST1, CD2, ARHGEF37, ACTL6B, TM4SF18, RXRB

Column: 41467_2023_36790_MOESM3_ESM.xlsx-SupplementaryTable-S1-V49
Caption: cells, such as lymphocytes, macrophages, microglial cells, dendritic cells, neurons, and others (Supplementary Data **1)**  Supplementary Data 1
Genes (12): WNT2, PODXL, TTC17, ALX4, PRKG1, ARHGEF6, ISG20, SLIT1, APBB1IP, ARL2, P2RY10, PLEK

Column: 41467_2023_36790_MOESM3_ESM.xlsx-SupplementaryTable-S1-V50
Caption: cells, such as lymphocytes, macrophages, microglial cells, dendritic cells, neurons, and others (Supplementary Data **1)**  Supplementary Data 1
Genes (11): CHD5, BTG1, USP10, CORO1A, PLXDC1, ECSCR, MS4A7, MFAP4, AMD1, HLA-DRB1, AICDA

Column: 41467_2023_36790_MOESM3_ESM.xlsx-SupplementaryTable-S1-V51
Caption: cells, such as lymphocytes, macrophages, microglial cells, dendritic cells, neurons, and others (Supplementary Data **1)**  Supplementary Data 1
Genes (12): SYT2, CDH5, WDR46, MNDA, TCL1B, VSIG4, LY96, PLD4, ARSG, AMPD3, FMO2, PLAAT4

Column: 41467_2023_36790_MOESM3_ESM.xlsx-SupplementaryTable-S1-V52
Caption: cells, such as lymphocytes, macrophages, microglial cells, dendritic cells, neurons, and others (Supplementary Data **1)**  Supplementary Data 1
Genes (12): LYZ, ZKSCAN3, ANK3, COL6A3, TTC9B, ASPA, IRF8, HLA-F, PTPRB, ABCA6, FCGR2A, GPR25

Column: 41467_2023_36790_MOESM3_ESM.xlsx-SupplementaryTable-S1-V53
Caption: cells, such as lymphocytes, macrophages, microglial cells, dendritic cells, neurons, and others (Supplementary Data **1)**  Supplementary Data 1
Genes (12): ATP6V1G2, HLA-DPB1, HPGDS, SCN7A, ZNF212, ANKLE1, ATG4C, SGCD, ZBTB32, APLNR, ITGAL, TCF7

Column: 41467_2023_36790_MOESM3_ESM.xlsx-SupplementaryTable-S1-V54
Caption: cells, such as lymphocytes, macrophages, microglial cells, dendritic cells, neurons, and others (Supplementary Data **1)**  Supplementary Data 1
Genes (12): CSF3R, KIT, B3GALT5, GPRC5D, ZCCHC12, TNFAIP3, CLEC14A, ANKRD28, HLA-DPA1, COL3A1, ADH1B, LTB

Column: 41467_2023_36790_MOESM3_ESM.xlsx-SupplementaryTable-S1-V55
Caption: cells, such as lymphocytes, macrophages, microglial cells, dendritic cells, neurons, and others (Supplementary Data **1)**  Supplementary Data 1
Genes (12): GATA1, PRELP, F13A1, LPAR5, BPGM, RNASE6, ANKRD6, EFNA1, NOS1, C1orf162, HTR3A, ITK

Column: 41467_2023_36790_MOESM3_ESM.xlsx-SupplementaryTable-S1-V56
Caption: cells, such as lymphocytes, macrophages, microglial cells, dendritic cells, neurons, and others (Supplementary Data **1)**  Supplementary Data 1
Genes (12): TYROBP, CCN2, CD14, PIM2, KHDRBS2, ANLN, TGFB1, C10orf90, OLFML1, EML5, VAMP5, GATA2

Column: 41467_2023_36790_MOESM3_ESM.xlsx-SupplementaryTable-S1-V57
Caption: cells, such as lymphocytes, macrophages, microglial cells, dendritic cells, neurons, and others (Supplementary Data **1)**  Supplementary Data 1
Genes (12): ADGRL4, DENND2D, S100A4, ANO2, PSTPIP1, IGSF6, MS4A7, FGF13, PLA2G2D, LTBP4, CFAP68, ITGB2

Column: 41467_2023_36790_MOESM3_ESM.xlsx-SupplementaryTable-S1-V58
Caption: cells, such as lymphocytes, macrophages, microglial cells, dendritic cells, neurons, and others (Supplementary Data **1)**  Supplementary Data 1
Genes (12): C1orf116, RGCC, COTL1, ABCA8, SMC6, CNTNAP2, STAM, ANO3, LCP1, COMP, CST7, TM4SF1

Column: 41467_2023_36790_MOESM3_ESM.xlsx-SupplementaryTable-S1-V59
Caption: cells, such as lymphocytes, macrophages, microglial cells, dendritic cells, neurons, and others (Supplementary Data **1)**  Supplementary Data 1
Genes (12): APBB1, DPYSL3, IL32, AFAP1L1, ABI3BP, RGS1, CHAD, CA14, TPSB2, NCKAP1L, HGF, TPP1

Column: 41467_2023_36790_MOESM3_ESM.xlsx-SupplementaryTable-S1-V60
Caption: cells, such as lymphocytes, macrophages, microglial cells, dendritic cells, neurons, and others (Supplementary Data **1)**  Supplementary Data 1
Genes (12): CA2, ANK2, FGR, GIMAP5, LAIR1, CIITA, MMP19, APH1B, VWA5A, COL4A1, FPR1, SAMD3

Column: 41467_2023_36790_MOESM3_ESM.xlsx-SupplementaryTable-S1-V61
Caption: cells, such as lymphocytes, macrophages, microglial cells, dendritic cells, neurons, and others (Supplementary Data **1)**  Supplementary Data 1
Genes (12): ALOX5AP, PRPH, SERPINH1, PSMB9, APLP1, CLEC7A, CACNA2D4, SELL, ITGAM, ABCA6, MRC2, CNR2

Column: 41467_2023_36790_MOESM3_ESM.xlsx-SupplementaryTable-S1-V62
Caption: cells, such as lymphocytes, macrophages, microglial cells, dendritic cells, neurons, and others (Supplementary Data **1)**  Supplementary Data 1
Genes (12): DEPDC5, SGCD, APOD, MICAL1, CARHSP1, HLA-DQB1, ITGAM, TBC1D10C, EGFL7, KIAA0408, TBXAS1, LTC4S

Column: 41467_2023_36790_MOESM3_ESM.xlsx-SupplementaryTable-S1-V63
Caption: cells, such as lymphocytes, macrophages, microglial cells, dendritic cells, neurons, and others (Supplementary Data **1)**  Supplementary Data 1
Genes (12): UACA, IL6R, TRAF3IP3, PTGIR, MAF, GPR18, TUBB3, HPGD, FPR1, TXNIP, CARNS1, APOL1

Column: 41467_2023_36790_MOESM3_ESM.xlsx-SupplementaryTable-S1-V64
Caption: cells, such as lymphocytes, macrophages, microglial cells, dendritic cells, neurons, and others (Supplementary Data **1)**  Supplementary Data 1
Genes (12): MAOB, GFPT2, LAPTM5, ODC1, NPY, APOL2, CCDC13, ITM2A, ITGA4, PLS3, STK4, FOLR2

Column: 41467_2023_36790_MOESM3_ESM.xlsx-SupplementaryTable-S1-V65
Caption: cells, such as lymphocytes, macrophages, microglial cells, dendritic cells, neurons, and others (Supplementary Data **1)**  Supplementary Data 1
Genes (12): ID1, PLEK, CCDC74A, MAFB, S100A9, ENO2, APOL3, PPP1R15A, CLEC7A, CYP1B1, PRDM4, FAM107B

Column: 41467_2023_36790_MOESM3_ESM.xlsx-SupplementaryTable-S1-V66
Caption: cells, such as lymphocytes, macrophages, microglial cells, dendritic cells, neurons, and others (Supplementary Data **1)**  Supplementary Data 1
Genes (12): C3, NPL, SRRM4, C1QC, ADCY4, ASPN, ARHGDIB, RHOH, APOL4, RIC3, PTGS2, CCDC74B

Column: 41467_2023_36790_MOESM3_ESM.xlsx-SupplementaryTable-S1-V67
Caption: cells, such as lymphocytes, macrophages, microglial cells, dendritic cells, neurons, and others (Supplementary Data **1)**  Supplementary Data 1
Genes (12): CDC42EP2, LRRC15, AQP3, CLEC2D, PTAFR, TBX1, CCDC80, PTPRR, IL4R, FGL2, SIGLEC6, LMO4

Column: 41467_2023_36790_MOESM3_ESM.xlsx-SupplementaryTable-S1-V68
Caption: cells, such as lymphocytes, macrophages, microglial cells, dendritic cells, neurons, and others (Supplementary Data **1)**  Supplementary Data 1
Genes (12): F13A1, TIMP1, TMEM59L, RHOH, EMP3, ADGRF5, MERTK, CDR2, ERG, AQP5, PVRIG, SIPA1L3
